Paper: PMC9258493
Source: Rummagene, which extracts columns of genes from supplementary tables. Genes are given as human symbols even where the study used another organism, and not in the table's order.

Column: DataSheet_1.doc-0-Name
Caption: others. The exact fold-changes and P values for differential CDKs expression are listed in **Supplementary Table 1**  Click here for additional data file
Genes (21): CDK1, CDK10, CDK11A, CDK11B, CDK12, CDK13, CDK14, CDK15, CDK16, CDK17, CDK18, CDK19, CDK2, CDK20, CDK3, CDK4, CDK5, CDK6, CDK7, CDK8, CDK9
